Source: Rummagene, which extracts columns of genes from supplementary tables. Genes are given as human symbols even where the study used another organism, and not in the table's order.

Genes (7): CYRIA, DYSF, ELAVL2, FNDC3B, GPR26, TECRL, TGFB1I1
Column: Table_1.XLSX-Table_S2-Unnamed_10
Caption: 2018; De Jager et al., 2018; Mostafavi et al., 2018; Lee et al., 2023 (**Supplementary Table S1**)  Click here for additional data file

Genes (75): ADTRP, ALDH1A1, ARX, C9orf50, CALB2, CAMK2A, CHRM1, CPAMD8, CRACDL, CTHRC1, DDN, DLX2, DLX5, DUS4L, DYSF, EFNB2, EGR3, EIF2B2, EMX1, FAM184A, FEZF2, FOXG1, GABRD, GALNTL5, HDDC2, HHATL, HPSE2, HSPB3, IL15, IL2RG, KCNH3, KCNJ4, KCNS1, KIF5A, LGR6, LHX2, MEIS2, MOXD1, NKAIN1, NRGN, NT5DC1, OR14I1, OTOF, OVOL2, PCDHB3, PCDHGA4, PLAU, PLGRKT, PLRG1, RLBP1, RND2, SCG3, SFMBT1, SHBG, SLC17A7, SLC22A10, SLC22A9, SMIM43, SP8, SPARCL1, SPESP1, SSX2IP, STBD1, STXBP3, SYTL2, TBR1, TESPA1, THBS2, TLR1, TMEM132B, TNNT2, TYRP1, VIPR1, ZNF185, ZNF619
Column: Table_1.XLSX-Table_S3-Unnamed_1
Caption: 2018; De Jager et al., 2018; Mostafavi et al., 2018; Lee et al., 2023 (**Supplementary Table S1**)  Click here for additional data file

Genes (2410): A2M, A2ML1, AARSD1, ABCB1, ABCB6, ABCB8, ABCC10, ABCC4, ABCC8, ABCD4, ABCE1, ABCF1, ABCG2, ABHD8, ABTB1, ACADM, ACAP3, ACAT1, ACBD3, ACBD5, ACBD6, ACBD7, ACD, ACE, ACER2, ACER3, ACIN1, ACLY, ACOT13, ACOT2, ACOT4, ACOT8, ACSF3, ACSL1, ACSL6, ACTA1, ACTR2, ACTR3, ACTR3C, ACVR1, ACYP2, ADAM28, ADAM33, ADAM8, ADAM9, ADAMTS10, ADAMTS13, ADAMTS2, ADAP2, ADCK5, ADCY10, ADCY6, ADGRE5, ADGRF3, ADGRG6, ADGRL4, ADH5, ADK, ADPRH, ADRA2A, ADRA2C, AFG2A, AFG3L2, AGA, AGER, AGPAT1, AGPAT5, AHCYL2, AHRR, AIDA, AIF1, AIFM2, AIMP2, AIRIM, AK3, AKAP19, AKAP3, AKAP6, AKAP8L, AKR1A1, AKR7L, AKT2, ALDH1A1, ALDH1A3, ALDH1L2, ALDH5A1, ALG5, ALOX15, ALOX5, ALOX5AP, ALS2CL, AMD1, AMFR, AMH, AMMECR1, ANAPC13, ANGEL2, ANGPT1, ANKRD13B, ANKRD13D, ANKRD16, ANKRD22, ANKRD23, ANKRD24, ANKRD27, ANKRD30BL, ANKS3, ANKZF1, ANO6, ANTXR1, ANXA2, ANXA3, ANXA4, ANXA5, ANXA7, AOAH, AOC2, AP1AR, AP1G2, AP1S2, AP3M1, APBA3, APBB1IP, APEX1, APIP, APLN, APLP2, APOBEC3C, APOBEC3G, APOC1, APOD, APOL1, APOL3, AQP4, ARCN1, ARF4, ARF6, ARFGAP3, ARFIP1, ARFRP1, ARHGAP12, ARHGAP15, ARHGAP24, ARHGAP30, ARHGAP32, ARHGAP33, ARHGAP39, ARHGAP9, ARHGDIB, ARHGEF18, ARHGEF25, ARMC12, ARMCX1, ARMCX3, ARMCX6, ARMH1, ARPC1B, ARPC3, ARPP21, ARRDC1, ARSB, ARSD, ARSL, ART3, ASAH1, ASAP2, ASCC1, ASCC3, ASF1A, ASIC4, ASPH, ASXL3, ATAD1, ATF6, ATF6B, ATF7IP2, ATG16L1, ATG3, ATG4B, ATL3, ATP11C, ATP13A1, ATP2A1, ATP5F1A, ATP5F1B, ATP5F1C, ATP5MC3, ATP5MG, ATP5MK, ATP5PB, ATP5PD, ATP5PF, ATP5PO, ATP6V0A4, ATP7A, ATP8B4, ATXN2L, ATXN7L2, AUP1, AZI2, B2M, B3GNT5, B4GALNT1, B4GALNT3, B4GALT1, B4GALT2, BAALC, BACC1, BACH1, BAG1, BAIAP2, BBIP1, BBS1, BCAP29, BCAR1, BCAS2, BCAS4, BCAT2, BCDIN3D, BCL2A1, BDH2, BECN1, BEGAIN, BHLHE41, BICC1, BICRA, BIN2, BIN3, BLNK, BLVRA, BMP1, BMP2K, BMP6, BNC2, BNIP3, BNIP3L, BPGM, BPNT1, BPNT2, BRF1, BRICD5, BRIX1, BRME1, BRMS1L, BROX, BST1, BTBD9, BTF3, BTF3L4, BTK, BTN3A2, BUB3, BZW1, C10orf143, C11orf58, C12orf57, C14orf119, C17orf75, C19orf44, C1D, C1GALT1C1, C1QA, C1QB, C1QC, C1QTNF6, C1orf159, C20orf204, C21orf58, C2orf69, C3, C3AR1, C4orf54, C6orf120, C6orf47, C6orf89, C8G, C8orf76, CA2, CA3, CAB39, CACNA1E, CACNA1G, CACNA1H, CACNA1I, CACNA2D4, CACNB3, CACTIN, CALB2, CALCRL, CALHM5, CAMKV, CAND2, CANX, CAP1, CAPG, CAPN10, CAPN5, CAPZA1, CAPZA2, CARD11, CARD19, CARD6, CARD8, CARMIL3, CARS2, CASP1, CASP2, CASP7, CASP8, CASP9, CAST, CATIP, CAV1, CAVIN1, CAVIN2, CBLN1, CBR1, CBX3, CBX5, CBY1, CCDC120, CCDC13, CCDC154, CCDC180, CCDC183, CCDC24, CCDC30, CCDC40, CCDC43, CCDC47, CCDC50, CCDC51, CCDC62, CCDC68, CCDC69, CCDC74A, CCDC91, CCDC93, CCHCR1, CCN2, CCND1, CCNG1, CCNL2, CCNP, CCR1, CCR5, CCR6, CCSER2, CCT2, CCT6A, CD14, CD164, CD180, CD247, CD276, CD300A, CD302, CD33, CD37, CD4, CD53, CD55, CD59, CD63, CD74, CD84, CD86, CD9, CD93, CDAN1, CDC16, CDC26, CDC42, CDC50A, CDC5L, CDC73, CDH3, CDH5, CDH7, CDIN1, CDK10, CDK2AP1, CDK5RAP1, CDKN1B, CDKN2B, CDV3, CEACAM19, CEACAM21, CEL, CELF3, CELF5, CENPN, CENPO, CENPQ, CENPT, CEP126, CEP152, CEP162, CEP164, CEP250, CEP95, CERS5, CES3, CFAP251, CFAP298, CFAP36, CFAP43, CFAP54, CFAP65, CFAP68, CFAP70, CFAP91, CFAP96, CFH, CFI, CFL2, CGRRF1, CHCHD4, CHERP, CHI3L2, CHKB, CHMP2B, CHMP5, CHP1, CHRD, CHRNA1, CHRNA2, CHST11, CHST5, CHST7, CHSY1, CHUK, CIAO2A, CIAO3, CIDEB, CIITA, CIMAP3, CIPC, CISD2, CKS1B, CLCC1, CLDN11, CLEC16A, CLEC18B, CLEC2B, CLEC5A, CLEC7A, CLEC9A, CLIC2, CLIC4, CLK2, CLK3, CLN5, CLPX, CLTC, CLXN, CMKLR1, CMPK1, CMPK2, CMTM6, CNBP, CNDP1, CNGB3, CNKSR1, CNOT3, CNOT9, COL1A2, COL23A1, COL26A1, COL7A1, COL8A2, COL9A1, COLQ, COPA, COPB1, COPB2, COPS5, COPS7B, COQ10A, COQ10B, COQ2, COTL1, COX16, COX17, COX20, COX6A1, COX6C, COX7A2, COX7B, COX7C, COXFA4, CP, CPAP, CPE, CPED1, CPNE1, CPO, CPPED1, CPQ, CPSF1, CPSF3, CPT1B, CPVL, CRAMP1, CREB3L2, CREBL2, CREG1, CRELD1, CRHBP, CRHR1, CRIM1, CROCC, CRPPA, CRTAP, CRTC1, CRYBG1, CSF1R, CSF2RA, CSF2RB, CSF3R, CSMD2, CSNK1G1, CSTF2T, CTCF, CTHRC1, CTNNA1, CTNNA2, CTSC, CTSH, CTSL, CTSO, CTSS, CTSZ, CTTNBP2NL, CUL5, CUL7, CUL9, CUZD1, CX3CR1, CXCL12, CXCL16, CXCR4, CXXC4, CXorf38, CYB5R4, CYBA, CYBB, CYCS, CYP2D6, CYP46A1, CYP4B1, CYP51A1, CYRIB, CYTH4, CYTIP, CYTL1, CYYR1, DAB2, DAD1, DARS2, DAZAP1, DAZAP2, DBF4B, DBI, DCAF13, DCLK3, DCLRE1B, DCN, DCTD, DCTN2, DCTN6, DDAH1, DDB1, DDN, DDX21, DDX3X, DDX51, DDX59, DEF6, DEF8, DEGS1, DEK, DENND1A, DENND2D, DEPTOR, DFFB, DGCR8, DGKA, DGKQ, DGKZ, DHRS7, DHRS9, DHX15, DHX32, DHX34, DHX9, DIDO1, DIO2, DIP2A, DIP2B, DIPK2B, DIS3L2, DISP2, DLAT, DLC1, DLD, DLGAP4, DLX2, DMAC1, DMAP1, DMPK, DMWD, DNA2, DNAAF2, DNAH7, DNAJB9, DNAJC24, DNAJC3, DNAJC8, DNAJC9, DNAL1, DNASE1, DNASE1L1, DNASE1L2, DNASE2, DNER, DNLZ, DNMT3B, DNTTIP2, DOCK11, DOCK2, DOCK8, DPF1, DPH3, DPH7, DPP8, DPY19L1, DPY19L3, DPY19L4, DRAM1, DRC2, DRC4, DRD2, DRG2, DRP2, DSCAM, DSCAML1, DTNB, DTX3, DTX3L, DUS1L, DUSP16, DUSP6, DVL2, DYNLT3, DZIP1, E4F1, EBI3, EBNA1BP2, ECD, ECHDC1, ECHDC2, ECT2, EDA2R, EDC3, EDIL3, EEF1A1, EEF1B2, EFL1, EFR3B, EGFL8, EGLN2, EHD4, EHMT1, EID1, EIF2AK1, EIF3A, EIF3H, EIF3K, EIF4A3, EIF4G2, EIF5A2, ELF1, ELF4, ELFN1, ELFN2, ELK1, ELK3, ELOVL2, ELOVL5, ELOVL7, EMB, EMC2, EMC4, EMC7, EMCN, EME2, EMILIN2, ENDOD1, ENDOV, ENG, ENOPH1, ENPP2, ENPP4, ENPP6, ENTPD1, ENTPD5, ENY2, EOGT, EPAS1, EPHA10, EPHB6, EPM2A, EPRS1, EPSTI1, ERAP1, ERCC2, ERCC6, ERH, ERMAP, ERMP1, ESD, ETFA, ETFRF1, ETNK2, ETS2, EVI2A, EVI2B, EVL, EXD3, EXOC7, EXTL1, F13A1, F8, FADS3, FAHD2A, FAM117A, FAM120A, FAM120C, FAM124B, FAM174A, FAM193B, FAM204A, FAM219B, FAM227A, FAM229A, FAP, FASTK, FBF1, FBN3, FBP1, FBXL4, FBXL6, FBXO10, FBXO27, FBXO31, FBXO44, FBXO46, FBXW12, FCER1G, FCGR1A, FCGR2A, FCGR3A, FCHO1, FDX1, FGD1, FGD2, FGD5, FGF17, FGF22, FGFR2, FGFR4, FGL2, FGR, FICD, FIGN, FIP1L1, FIS1, FKBP7, FKBP9, FLACC1, FLI1, FLT1, FMO2, FMOD, FN1, FOLR2, FOXC1, FOXD4, FOXK1, FPR1, FTCD, FUCA1, FUCA2, FUNDC1, FXN, FYB1, G3BP1, GABARAP, GABARAPL2, GAL3ST3, GALC, GALK2, GALNS, GALNT15, GALNT9, GALT, GANAB, GARIN1A, GARNL3, GASK1B, GATC, GATM, GBE1, GBP3, GBP4, GCA, GCFC2, GCH1, GCLC, GCNA, GDI2, GDPD3, GET4, GFM1, GFRA1, GGA1, GGPS1, GGT7, GGTA1, GIMAP1, GIMAP2, GIMAP4, GIMAP6, GIMAP7, GIMAP8, GINM1, GLA, GLB1L2, GLDC, GLI4, GLO1, GLRX5, GLT8D2, GLUL, GM2A, GMFG, GMIP, GMPPA, GMPS, GNA13, GNAI3, GNB1L, GNB3, GNB4, GNG10, GNG11, GNG5, GNL2, GNMT, GNRH1, GNS, GOLGA3, GOLGA7B, GOLM2, GOLPH3, GP6, GPC5, GPM6B, GPN3, GPR153, GPR162, GPR17, GPR173, GPR183, GPR26, GPR34, GPR35, GPR37, GPRC5B, GPSM2, GRB14, GRHPR, GRIK1, GRIK5, GRIN1, GRIN2D, GRIPAP1, GRM2, GRN, GSDMB, GSPT1, GTF2A2, GTF2B, GTF2E1, GTF2F2, GTF3C6, GUCA1A, GYPC, H2BC4, H3-3A, H3-3B, HACD4, HADH, HAT1, HAUS2, HAVCR2, HCK, HCLS1, HCST, HDAC10, HDAC3, HDAC4, HDDC2, HDHD2, HEBP1, HEG1, HEMK1, HEXB, HGFAC, HHEX, HHIP, HIBADH, HIC2, HID1, HIGD1A, HINFP, HK2, HLA-A, HLA-B, HLA-C, HLA-DMA, HLA-DMB, HLA-DOA, HLA-DPA1, HLA-DPB1, HLA-DQA1, HLA-DRA, HLA-DRB1, HLA-DRB5, HLA-E, HMBS, HMCN2, HMGB1, HMGB3, HNRNPA0, HNRNPAB, HNRNPD, HNRNPF, HNRNPH2, HNRNPK, HNRNPR, HNRNPU, HOMER3, HOOK2, HPF1, HPGDS, HPSE, HPX, HRH3, HSD11B1, HSD17B11, HSD17B4, HSF1, HSF4, HSPA9, HTATSF1, HTRA1, HYAL3, HYDIN, HYPK, IARS2, ICAM5, ID2, IDNK, IFIH1, IFIT2, IFIT3, IFIT5, IFNGR1, IFRD2, IFT122, IFT140, IFT172, IFT20, IGSF6, IGSF8, IKBIP, IKZF1, IL10RA, IL12A, IL13RA1, IL18, IL20RA, IL6ST, ILF2, ILKAP, IMMT, INAVA, ING2, INIP, INTS1, INTS11, INTS12, INTS13, INTS3, IPPK, IQGAP1, IQGAP2, IQGAP3, IQSEC2, IRAK1, IRF5, IRF8, ISOC1, ITGA2, ITGAM, ITGAV, ITGAX, ITGB1, ITGB2, ITM2A, ITM2B, ITPKA, ITPRIPL2, JAK1, JARID2, JKAMP, JPH4, KANSL1, KAT2A, KAT5, KBTBD2, KCMF1, KCND1, KCNG1, KCNH3, KCNH4, KCNIP2, KCNJ10, KCNJ16, KCNJ5, KCNJ9, KCNQ1, KCNQ4, KCNS3, KCNT1, KCTD12, KCTD17, KDELR2, KDM4A, KDM4B, KDSR, KEL, KHDC1, KHDRBS1, KIAA0753, KIAA0930, KIAA1143, KIAA1586, KIF1A, KIF1B, KIF5A, KIF5C, KIFBP, KIFC2, KLF11, KLF3, KLHL17, KLHL20, KLHL22, KLHL25, KLHL32, KLHL6, KLK14, KLKB1, KMT5C, KPNA2, KPNA4, KPTN, KRT18, KSR1, L3MBTL1, LACTB, LACTB2, LAIR1, LAMC1, LAMP1, LAMP2, LAMTOR3, LANCL1, LAP3, LAPTM4A, LAPTM4B, LAPTM5, LAS1L, LBH, LCP1, LDHA, LDHB, LDLRAD3, LEFTY1, LENG8, LEPR, LEPROT, LGALS9, LGI2, LGI4, LHFPL2, LHFPL6, LILRA1, LILRA2, LILRA4, LILRB2, LILRB4, LIMA1, LIMD2, LIN28B, LIN37, LINS1, LIPA, LITAF, LLPH, LMBR1L, LMBRD1, LMCD1, LMO2, LMTK3, LPAR5, LPAR6, LPCAT2, LPIN3, LPXN, LRFN1, LRIG1, LRP2, LRRC14, LRRC25, LRRC27, LRRC32, LRRC37A3, LRRC37B, LRRC38, LRRC42, LRRC4B, LRRC56, LRRC61, LRRC8C, LRSAM1, LSAMP, LSM8, LSMEM1, LSP1, LST1, LTAP1, LTBP4, LTF, LTK, LTO1, LUC7L, LY75, LY86, LY96, LYL1, LYN, LYRM2, LYSMD4, LYVE1, LYZ, LZTR1, MAF, MAGED2, MAGT1, MAIP1, MAK16, MAMDC4, MAN2C1, MANEA, MAP1LC3B, MAP3K4, MAPK11, MAPK14, MAPK15, MAPK1IP1L, MAPK3, MAPKAPK3, MAPKBP1, MAPRE1, MARCHF5, MARK3, MARVELD2, MAST1, MAST2, MAST3, MAT2B, MATCAP1, MBD1, MBD2, MBNL1, MBNL3, MBOAT7, MBTPS2, MC1R, MCAM, MCC, MCF2L2, MCM3, MCMBP, MEA1, MED24, MED4, MED7, MED9, MEGF10, MEGF9, MEIS3, MEN1, MESP1, METTL9, MEX3B, MFNG, MFSD1, MFSD12, MGAT2, MGAT4B, MGAT5B, MGRN1, MGST3, MIA3, MIB1, MICAL1, MICALL2, MID2, MIGA2, MIMS1, MINDY4, MISP3, MLXIPL, MMADHC, MMGT1, MMP14, MMP16, MMP17, MMP24, MMRN2, MMUT, MNDA, MNT, MOB1A, MOK, MON1A, MORF4L1, MOSPD1, MOSPD2, MPC1, MPEG1, MPHOSPH9, MPP3, MPZ, MRFAP1, MROH6, MRPL15, MRPL19, MRPL33, MRPL38, MRPL42, MRPL47, MRPL51, MRPS18B, MRPS18C, MRPS2, MRPS28, MRPS33, MRTFA, MS4A4A, MS4A6A, MS4A7, MSANTD1, MSH6, MSN, MSR1, MSS51, MST1R, MTAP, MTCH2, MTERF2, MTF2, MTFR1L, MTM1, MTMR10, MTMR11, MTTP, MVD, MXD3, MYBPHL, MYCBPAP, MYL12A, MYL12B, MYLK, MYNN, MYO15A, MYO1E, MYO1F, MYO5B, MYOF, MYRIP, MZF1, NAA10, NACA, NAGA, NAGPA, NAMPT, NANS, NAPSA, NARF, NARS1, NAT9, NBR1, NCAN, NCAPH2, NCBP2, NCF1, NCF2, NCF4, NCKAP1L, NCKAP5L, NCLN, NDOR1, NDUFA12, NDUFA13, NDUFA5, NDUFA6, NDUFB2, NDUFB3, NDUFB5, NDUFB6, NDUFB9, NDUFS1, NDUFS4, NDUFV2, NEBL, NELFA, NES, NFU1, NGB, NHLH1, NHSL3, NIBAN1, NIPA2, NIPSNAP2, NIPSNAP3A, NISCH, NKIRAS1, NKTR, NKX3-1, NLRP2B, NMD3, NOAZFP, NOC3L, NOL7, NOMO3, NONO, NOVA2, NPC1, NPC1L1, NPC2, NPDC1, NPFF, NPHP1, NPIPB11, NPIPB4, NPIPB6, NPM1, NPPC, NPRL2, NPRL3, NPY, NPY1R, NR6A1, NRAS, NRGN, NRROS, NRXN2, NSL1, NSUN3, NT5DC1, NT5E, NTN4, NTNG2, NTPCR, NTRK3, NUBP1, NUCLEOLIN, NUDT12, NUMBL, NUP210, NXT2, OAS1, OAS2, OAS3, OAT, OBSCN, OCIAD2, OCLN, OFD1, OGFR, OLFML3, OLR1, OMD, OMG, ONECUT2, OSBPL5, OSBPL7, OSGEPL1, OSGIN2, OSTC, OSTN, OTOF, OTUB2, OTUD3, OTULINL, P2RX5, P2RY12, P2RY13, P3H1, P3H3, PABIR1, PACC1, PACSIN2, PADI2, PAF1, PAH, PAICS, PAIP1, PAIP2, PAK2, PALD1, PALMD, PAM, PAM16, PAPSS2, PARP1, PARP14, PARP16, PARP4, PARP6, PARVA, PBDC1, PBLD, PBX2, PBX4, PCCA, PCCB, PCDH12, PCDHA4, PCDHB2, PCDHB4, PCDHGB1, PCDHGB2, PCDHGC3, PCGF5, PCID2, PCK1, PCK2, PCNA, PCNP, PCSK4, PCYT1A, PDCL, PDCL3, PDE11A, PDE12, PDE2A, PDE4B, PDE4C, PDE7A, PDGFB, PDIA2, PDPN, PDZD11, PEPD, PEX6, PEX7, PFDN4, PFKFB2, PGAP2, PGCKA1, PGGT1B, PGM1, PGM2, PGM5, PHAF1, PHF21B, PHKG2, PHLDA1, PHLDB3, PHOSPHO2, PHYH, PICALM, PIGK, PIK3AP1, PIK3R3, PIK3R5, PILRB, PIP5K1A, PIP5K1C, PIRT, PITPNA, PITPNM2, PKD1, PKDCC, PKIB, PKP4, PLA2G4A, PLA2G4B, PLAA, PLAT, PLAU, PLBD1, PLBD2, PLCH2, PLCXD1, PLD4, PLD5, PLEK, PLEKHG4B, PLEKHG5, PLEKHM2, PLGLB1, PLGRKT, PLK1, PLP1, PLPP1, PLPP7, PLPPR2, PLS3, PLXDC2, PLXNA1, PLXNA3, PMP2, PNCK, PNPLA8, PNPO, PNRC1, POC1B, PODXL, POFUT4, POLL, POLN, POLR2H, POLR2K, POLR2M, POMP, POPDC1, POU2F1, PPA1, PPA2, PPARGC1A, PPCS, PPDPF, PPIF, PPM1B, PPP1CB, PPP1R13B, PPP1R15B, PPP1R1A, PPP1R2, PPP1R37, PPP1R3D, PPP1R8, PPP2CB, PPP2R2D, PPP6C, PPT1, PPTC7, PRB2, PRCD, PRDM5, PRDX1, PRDX3, PRDX4, PRELID3A, PRELID3B, PRF1, PRKAA1, PRKAR1A, PRKCH, PRKD3, PRMT6, PROB1, PROCR, PROM2, PROS1, PROSER2, PRPF18, PRPF3, PRPF38A, PRPF40B, PRPS1, PRPSAP2, PRR14, PRR3, PRRC1, PRRG1, PRRG3, PRRT1, PRRT4, PRSS23, PRSS53, PSAP, PSD2, PSEN1, PSMA3, PSMA5, PSMB10, PSMB5, PSMB8, PSMB9, PSMC2, PSMC4, PSMC6, PSMD10, PSMD12, PSMD14, PSME1, PSME3, PSPN, PSTPIP2, PTAFR, PTCH2, PTDSS2, PTGER4, PTGS1, PTK7, PTMA, PTOV1, PTPN2, PTPN6, PTPN7, PTPRB, PTPRC, PTPRM, PTPRZ1, PUS1, PVALB, PVALEF, PWP1, PYCARD, PYROXD1, PYURF, QDPR, QKI, QNG1, QPRT, QRICH2, QSOX2, QTRT1, RAB10, RAB11A, RAB11FIP1, RAB11FIP4, RAB14, RAB18, RAB29, RAB2A, RAB32, RAB40C, RAB5A, RAB7A, RAB9A, RABL2A, RABL2B, RABL3, RAC2, RAD21, RAD51D, RAD52, RADX, RALB, RAN, RANBP1, RANBP10, RANBP17, RAP1A, RAP1B, RAP2C, RAPGEF3, RAPGEF4, RAPGEFL1, RARG, RASAL3, RASD2, RASGRP4, RASSF3, RB1, RB1CC1, RBBP4, RBBP8, RBBP9, RBM10, RBM14, RBM22, RBM26, RBM47, RCAN1, RCBTB2, RCE1, RCSD1, RDH10, RDH13, RECQL, RECQL4, RECQL5, REEP3, RELL1, RETSAT, RFC5, RFNG, RFX1, RFX5, RGL3, RGS10, RGS11, RGS12, RGS14, RGS18, RGS5, RHBDD1, RHBDL1, RHEB, RHOA, RHOBTB2, RHOQ, RHOU, RHOXF1, RHPN1, RIC8B, RIMS2, RIMS4, RIN1, RIOX2, RIPOR1, RMDN3, RNASE2, RNASE6, RNASEH1, RND2, RNF123, RNF125, RNF13, RNF14, RNF141, RNF144A, RNF144B, RNF20, RNF207, ROBO3, ROBO4, ROGDI, RORB, RP2, RPA3, RPAP3, RPL15, RPL22L1, RPL26, RPL35A, RPL41, RPL7, RPN1, RPN2, RPP21, RPP38, RPRM, RPS12, RPS13, RPS21, RPS25, RPS27A, RPS27L, RPS29, RPS6, RPS6KA1, RPUSD3, RRAGA, RRM1, RRM2B, RSKR, RSL1D1, RSPH9, RSRC1, RSU1, RTCB, RTL8B, RTN2, RTP4, RTP5, RUFY1, RUNX1T1, RXRB, S100A9, S1PR1, SAFB2, SALL2, SAMD9, SAR1B, SARAF, SASH3, SAXO4, SAYSD1, SBDS, SC5D, SCARB2, SCCPDH, SCD, SCD5, SCG3, SCIMP, SCIN, SCLY, SCMH1, SCNN1D, SCOC, SCP2, SDCBP, SDE2, SDF4, SDHA, SDHAF3, SDHB, SDHC, SDHD, SDK1, SEC11A, SEC11C, SEC13, SEC23B, SEC31B, SEL1L, SELENOF, SELENOK, SELENOO, SELENOP, SELENOS, SELENOT, SELL, SELPLG, SEMA3D, SEMA3G, SEMA4B, SEMA5B, SEMA6C, SEPHS2, SEPTIN10, SEPTIN2, SEPTIN5, SEPTIN8, SERINC1, SERPINA1, SERPINB1, SERPINB8, SETBP1, SETD5, SETD7, SETDB2, SF3A3, SF3B6, SFR1, SFRP1, SFT2D1, SFT2D2, SFXN3, SGMS2, SGSM3, SGTA, SH2B1, SH3BGRL, SH3BP5L, SH3GL1, SH3GLB1, SH3PXD2A, SH3RF1, SH3RF3, SHISA2, SHISA3, SHISA7, SHISA8, SHROOM4, SIDT2, SIGLEC14, SIGLEC8, SIM2, SIMC1, SIN3B, SINHCAF, SIRAL1, SIRPB2, SIRT3, SIRT7, SKA2, SKP1, SKP2, SLA, SLC11A2, SLC12A2, SLC15A3, SLC16A13, SLC18B1, SLC22A13, SLC22A14, SLC22A6, SLC24A2, SLC25A15, SLC25A17, SLC25A20, SLC25A23, SLC25A28, SLC25A29, SLC25A3, SLC25A34, SLC25A41, SLC25A42, SLC25A5, SLC26A1, SLC26A6, SLC29A2, SLC2A1, SLC2A11, SLC31A1, SLC33A1, SLC35A5, SLC35B2, SLC36A4, SLC37A2, SLC38A11, SLC38A2, SLC38A5, SLC39A7, SLC39A8, SLC44A1, SLC4A3, SLC4A4, SLC60A2, SLC68A1, SLC71A2, SLC7A7, SLC7A9, SLC8A2, SLC9A5, SLCO1C1, SLCO2B1, SLFNL1, SMAD9, SMARCA5, SMARCD2, SMC6, SMG6, SMIM10, SMIM14, SMIM15, SMIM26, SMYD5, SNAPC4, SNRNP27, SNRPD1, SNRPE, SNRPG, SNTB1, SNX1, SNX12, SNX18, SNX19, SNX20, SNX31, SNX32, SNX4, SNX6, SOAT1, SOBP, SOCS6, SOX21, SOX7, SP3, SPACA9, SPAG7, SPARCL1, SPATA2, SPCS1, SPCS2, SPEG, SPI1, SPIRE2, SPN, SPNS1, SPOCK2, SPOCK3, SPP1, SPPL2A, SPRN, SPRTN, SPRYD4, SPSB4, SPTBN4, SPTLC2, SPTLC3, SPTSSA, SRBD1, SRFBP1, SRGN, SRI, SRP54, SRP72, SRP9, SRPK1, SRRM3, SRRM5, SS18, SSB, SSBP1, SSC5D, SSR1, SSR3, ST13, ST3GAL3, ST3GAL4, ST6GAL1, ST6GAL2, ST6GALNAC3, ST8SIA4, STAM2, STAMBP, STAP2, STARD10, STARD3NL, STARD8, STAT1, STAT5A, STIM1, STING1, STK10, STK11IP, STK17A, STK25, STK32B, STK35, STK38, STK39, STMP1, STN1, STPG1, STRN4, STT3A, STT3B, STX12, STXBP3, STYXL1, SUCLA2, SUCLG2, SUCO, SULF2, SUPT20H, SUSD3, SVIP, SWAP70, SYAP1, SYK, SYNCRIP, SYNGAP1, SYPL1, SYT11, SYT17, SYTL2, TAB3, TAC1, TAC3, TAF6, TAF9B, TAFA4, TAFAZZIN, TAGAP, TALDO1, TAP2, TARS1, TAS2R4, TASL, TAX1BP1, TBC1D15, TBC1D31, TBC1D4, TBXAS1, TCAP, TCEA1, TCEAL1, TCEAL7, TCEAL8, TCHH, TCP10L, TCTN2, TECTA, TEDC2, TEKT2, TEKTIP1, TEPSIN, TEX22, TFAP4, TFEC, TFRC, TGFA, TGFBR1, TGFBR2, THAP3, THBS4, THOC1, THPO, THRA, THSD4, TIGAR, TIMM10, TIMM10B, TIMM17A, TIMP2, TIMP3, TINCR, TINF2, TIPE2, TIPRL, TJP2, TLN1, TLR1, TLR3, TLR6, TLR7, TM2D1, TM4SF1, TM4SF18, TM6SF1, TM9SF2, TM9SF3, TMBIM6, TMCC3, TMCO1, TMED10, TMED5, TMED7, TMEM106C, TMEM109, TMEM119, TMEM120A, TMEM120B, TMEM121, TMEM123, TMEM126B, TMEM131L, TMEM132E, TMEM135, TMEM14C, TMEM154, TMEM156, TMEM17, TMEM175, TMEM18, TMEM184C, TMEM185B, TMEM221, TMEM230, TMEM234, TMEM240, TMEM25, TMEM33, TMEM38B, TMEM39B, TMEM59, TMEM63B, TMEM63C, TMEM69, TMEM74B, TMEM81, TMEM87A, TMIGD3, TMLHE, TMOD2, TMOD3, TMSB4X, TMTC4, TMUB2, TMX1, TMX4, TNFAIP8, TNFRSF1B, TNFRSF25, TNFSF10, TNNC2, TNRC6A, TOMM7, TONSL, TOP6BL, TOR1AIP1, TP53RK, TPD52L2, TPK1, TPM3, TPM4, TRAF2, TRAF3IP3, TRAF5, TRAM1, TREM2, TRIB1, TRIB3, TRIM11, TRIM17, TRIM46, TRIM7, TRIO, TRIT1, TRMO, TRMT1, TRMT10C, TRMT5, TRMU, TRPV1, TSEN15, TSG101, TSNAX, TSNAXIP1, TSPAN12, TSPAN17, TSPAN2, TSPAN3, TTBK1, TTC17, TTC21A, TTC28, TTC39B, TTLL12, TULP2, TVP23A, TVP23B, TWF1, TXN, TXNDC12, TXNDC15, TXNDC17, TXNDC9, TYRO3, TYROBP, TYW5, UBA3, UBAP1L, UBC, UBE2A, UBE2E1, UBE2G1, UBE2J2, UBE3B, UBL3, UBLCP1, UBN2, UBR2, UCP2, UCP3, UEVLD, UFC1, UFM1, UFSP2, UGT8, ULK1, UMAD1, UNC119, UNC13B, UNC13C, UNC45A, UNC5A, UPP2, UQCR11, UQCRB, UQCRC1, UQCRFS1, UQCRQ, URGCP, USO1, USP2, USP20, USP21, USP49, UST, UTP11, UTP18, UTP3, UTP4, UTRN, VAC14, VAMP3, VAMP7, VAMP8, VAPA, VARS2, VAV1, VAV3, VBP1, VCAM1, VCP, VDAC2, VEGFD, VENTX, VEZF1, VMO1, VMP1, VPS37A, VPS37B, VPS37D, VPS4B, VPS9D1, VSIG2, VSIG4, VTI1A, VWDE, VWF, WARS2, WASHC4, WASHC5, WBP1, WDFY1, WDFY4, WDR5, WDR90, WFDC2, WFIKKN1, WNT5A, WNT5B, WWTR1, XRCC4, XRCC5, XRCC6, YBX2, YEATS4, YES1, YIPF6, YJEFN3, YME1L1, YPEL1, ZBTB14, ZBTB45, ZC3H3, ZCCHC8, ZDHHC11, ZDHHC11B, ZDHHC14, ZDHHC16, ZDHHC8, ZER1, ZFHX2, ZFR2, ZFTRAF1, ZFYVE27, ZFYVE28, ZGLP1, ZMIZ2, ZMPSTE24, ZMYM3, ZMYND15, ZMYND19, ZNF133, ZNF135, ZNF169, ZNF177, ZNF185, ZNF211, ZNF235, ZNF248, ZNF250, ZNF282, ZNF285, ZNF30, ZNF324B, ZNF335, ZNF337, ZNF341, ZNF346, ZNF37A, ZNF385A, ZNF417, ZNF441, ZNF468, ZNF469, ZNF490, ZNF506, ZNF512B, ZNF518B, ZNF519, ZNF528, ZNF547, ZNF549, ZNF580, ZNF587, ZNF605, ZNF607, ZNF610, ZNF638, ZNF682, ZNF684, ZNF692, ZNF696, ZNF706, ZNF74, ZNF783, ZNF830, ZNF875, ZSCAN26, ZSWIM8
Column: Table_1.XLSX-Table_S4-Unnamed_2
Caption: 2018; De Jager et al., 2018; Mostafavi et al., 2018; Lee et al., 2023 (**Supplementary Table S1**)  Click here for additional data file

Genes (15): ALDH1A1, CALB2, CTHRC1, DLX2, HDDC2, KIF5A, NT5DC1, OTOF, PLAU, PLGRKT, SCG3, SPARCL1, SYTL2, TLR1, ZNF185
Column: Table_1.XLSX-Table_S5-Unnamed_1
Caption: 2018; De Jager et al., 2018; Mostafavi et al., 2018; Lee et al., 2023 (**Supplementary Table S1**)  Click here for additional data file

Paper: PMC10652415
